Paper: PMC6444883
Gene lists read by software from the paper's tables and supplementary files (Rummagene). Names were converted to human gene symbols, whatever the organism studied; row order is not kept.

Column: 12989_2019_297_MOESM2_ESM.docx-2-Gene
Genes (13): YWHAZ MT1B NQO1 CASP7 IL6 PTGS2 HSPA1A FAS SDHA MT1A ICAM1 B2M NFKB1
